Gene lists read by software from the paper's tables and supplementary files (Rummagene). Names were converted to human gene symbols, whatever the organism studied; row order is not kept.

Genes (990): AANAT ABCC12 ABHD1 ACP4 ACR ACRBP ACRV1 ACSBG2 ACSM4 ACTL7A ACTL7B ACTL8 ACTL9 ACTRT2 ACTRT3 ADAD1 ADAD2 ADAM18 ADAM2 ADAM20 ADAM29 ADAM30 ADAM32 ADAM7 ADAMTS20 ADCY10 ADGB ADIG AGBL5 AHRR AIPL1 AK8 AKAP14 AKAP3 AKAP4 AKR1E2 ALLC ANKRD45 ANKRD55 ANKRD7 AQP5 ARGFX ARHGAP28 ARL13A ARMC12 ARMC3 ARRDC5 ASB17 ASB9 ASF1B ASZ1 ATP1A4 ATP8B3 AUNIP AURKA AURKC AXDND1 AZIN2 BANF2 BARHL2 BCL2L14 BEAN1 BEND2 BEND4 BHLHE23 BOLL BPIFA2 BPY2 BRDT BRIP1 BRME1 BSX BTBD18 BTG4 BUB1 BUB1B C10orf120 C10orf53 C10orf62 C10orf67 C11orf42 C11orf65 C12orf42 C12orf60 C16orf86 C16orf90 C16orf96 C1orf141 C1orf146 C1orf56 C1orf94 C20orf141 C20orf173 C22orf23 C22orf42 C2orf78 C3orf22 C4orf17 C4orf51 C5orf47 C5orf52 C5orf58 C6orf52 C7orf33 C9orf153 C9orf43 C9orf57 CABLES2 CABS1 CABYR CAGE1 CAPN11 CAPZA3 CATSPER1 CATSPER3 CATSPERE CATSPERG CATSPERT CBLL2 CBLN1 CBX2 CBY2 CCDC110 CCDC116 CCDC136 CCDC15 CCDC150 CCDC157 CCDC158 CCDC166 CCDC169 CCDC185 CCDC27 CCDC34 CCDC38 CCDC42 CCDC54 CCDC62 CCDC63 CCDC70 CCDC83 CCDC89 CCER1 CCIN CCNA1 CCNB2 CCT6B CCT8L2 CD200R1L CDC25A CDC25C CDC45 CDCA2 CDCA5 CDCA8 CDKL4 CDKN3 CDY2B CENPH CENPU CETN1 CFAP100 CFAP107 CFAP141 CFAP210 CFAP299 CFAP300 CFAP43 CFAP53 CFAP57 CFAP58 CFAP92 CFAP96 CGB2 CHCT1 CHODL CIB3 CIB4 CIMAP1A CIMAP1C CIMAP1D CIMIP2A CIMIP2C CIMIP6 CKS2 CLDND2 CLEC12B CLEC4C CLPB CLSPN CMTM1 CMTM2 CNBD1 CNBD2 CNGA2 CNTD1 COX6B2 COX7B2 COX8C CPA5 CPXCR1 CRACD CRISP1 CRISP2 CRYBA4 CRYGC CSAG1 CSH2 CSN2 CSN3 CSNK1A1L CST9L CSTL1 CT47A1 CT47A10 CT47A2 CT47A6 CT47A9 CT47B1 CT55 CT83 CTAG1B CTCFL CXorf58 CXorf66 DAW1 DAZL DBF4 DCAF12L1 DCAF4L1 DCAF4L2 DCAF8L1 DCST1 DDIAS DDX20 DDX25 DDX4 DDX43 DDX53 DEFB119 DEFB123 DEFB125 DEFB126 DEPDC1 DEUP1 DIAPH3 DKKL1 DLGAP5 DMBX1 DMC1 DMP1 DMRT1 DMRTB1 DMRTC2 DNAAF1 DNAAF6 DNAAF8 DNAH8 DNAI7 DNAJB8 DNAJC5B DNAJC5G DNALI1 DPEP3 DPPA2 DPPA3 DPPA4 DPPA5 DRC10 DRC2 DRC5 DRC7 DRICH1 DTL DUSP21 DYDC1 DYNLRB2 DYNLT2 DYRK3 EDDM3A EFCAB3 EFCAB5 EFCAB6 EGR4 EID3 ELOA2 ELSPBP1 EME1 ENTHD1 EPHA6 EPHA8 EPPIN EQTN ERICH6 ESX1 ETV2 EXD1 EZHIP FABP12 FAM133A FAM170A FAM170B FAM181A FAM186A FAM186B FAM187B FAM194C FAM217A FAM221B FAM228A FAM229B FAM47C FAM81B FAM9A FAM9B FAM9C FANCD2OS FANK1 FATE1 FBXL13 FBXO15 FBXO24 FBXO39 FBXO43 FBXO47 FBXW10 FEZF1 FHAD1 FIMP1 FKBP6 FLACC1 FMR1NB FNDC11 FNDC8 FOXB1 FOXN4 FOXR1 FOXR2 FRMPD1 FSCB FSCN3 FSHR FSIP1 FTHL17 FTMT GAB4 GABRR1 GAGE1 GAGE12D GAGE12J GAGE2A GALNTL5 GAPDHS GARIN1A GARIN1B GARIN2 GARIN4 GARIN5A GARIN5B GBX1 GDF9 GDPD4 GGN GINS1 GIP GJA8 GK2 GKAP1 GLIPR1L1 GLIPR1L2 GNAT1 GNAT3 GOLGA6A GOLGA6B GOLGA6C GOLGA6D GOLGA8G GPR55 GPX5 GPX6 GRID2 GRK4 GSG1 GTSF1 GTSF1L GUCA1A GUCY2F H1-6 H1-7 H1-8 H2AP H2BW1 H3-4 HBZ HDGFL1 HEATR4 HEMGN HENMT1 HERC5 HES3 HHIPL2 HIPK4 HJURP HMGB4 HMMR HORMAD1 HORMAD2 HROB HSD17B3 HSF2BP HSF5 HSFY2 HSPA4L HTR7 IGF2BP1 IGF2BP3 IHO1 IL13 IL13RA2 IL21 IL31 IL5 INCA1 INSL3 INSL6 IQCF1 IQCF3 IQCJ IQUB IRGC ITPRIPL1 IZUMO1 IZUMO2 IZUMO4 KASH5 KCNU1 KCNV2 KCTD19 KDM4D KIAA1210 KIF15 KIF18A KIF24 KIF2C KIF4B KLF17 KLHL10 KLHL35 KNL1 KPNA2 KRT25 KRT26 KRT28 KRT33A KRT33B KRT72 L1TD1 LALBA LCA5L LDHAL6A LDHAL6B LDHC LELP1 LEMD1 LGALS13 LHX8 LIAT1 LIN28A LIN28B LIPJ LOXHD1 LRGUK LRRC18 LRRC27 LRRC52 LRRC71 LRRC73 LRRC74A LRRIQ1 LRRIQ3 LRRIQ4 LRTM3 LRWD1 LUZP4 LY6K LYLDT1 LYZL1 LYZL2 LYZL4 M1AP MAEL MAGEA1 MAGEA10 MAGEA11 MAGEA12 MAGEA2B MAGEA3 MAGEA4 MAGEA6 MAGEA8 MAGEA9 MAGEB1 MAGEB10 MAGEB16 MAGEB18 MAGEB2 MAGEB3 MAGEB6 MAGEC1 MAGEC2 MAJIN MAK MARCHF10 MARCHF11 MBD3L1 MBD3L5 MCMDC2 MEIG1 MEIOB MEIOC MEX3B MFSD6L MLF1 MMP20 MND1 MNS1 MORC1 MORN3 MOS MOV10L1 MROH2B MROH8 MS4A14 MS4A6E MSH4 MTFR2 MTNR1B MYBL2 MYCBPAP MYO1H MYO3A NAA11 NANOS2 NBPF4 NBPF6 NCAPH NEK10 NEK2 NEUROG2 NKAPL NKX2-8 NLRP11 NLRP4 NLRP5 NLRP7 NLRP8 NMBR NME8 NOBOX NOXRED1 NPAP1 NR6A1 NT5C1B NUF2 NUP210L NUPR2 NUTM1 OAZ3 OBP2B ODAD2 ODF2 ODF4 OIP5 OLAH OOEP OOSP2 OPN5 OPRM1 OR11A1 OR13C3 OR1C1 OR2C3 OR2H1 OR3A2 OR4M1 OR4N2 OR4N4 OR56A3 OR6F1 OR7E24 OR8A1 ORC6 OTOA OTP OXCT2 PABPC3 PAGE1 PAGE2 PAGE2B PAGE5 PANX3 PAOX PAPOLB PASD1 PATE2 PATE3 PBK PCDHA9 PCP2 PCSK4 PDCL2 PDHA2 PDZD9 PENK PFN3 PFN4 PGK2 PHF7 PHOSPHO1 PIAS2 PIH1D2 PIWIL1 PIWIL2 PIWIL3 PJVK PKD2L2 PKDREJ PKMYT1 PLAAT1 PLAC1 PLAC8L1 PLCZ1 PLK1 PLK4 PLSCR2 PNLDC1 PNMA5 POM121L2 POTEC POTED POTEG POTEH POU4F1 POU4F2 POU5F2 PPEF1 PPM1J PPP1R36 PPP1R42 PPP3R2 PRAME PRAMEF1 PRAMEF12 PRAMEF14 PRAMEF2 PRAMEF6 PRDM13 PRDM14 PRDM7 PRDM9 PRKACG PRM2 PRND PROCA1 PRPS1L1 PRR19 PRR22 PRR23B PRR23C PRR27 PRR30 PRSS21 PRSS37 PRSS38 PRSS54 PRSS55 PRSS58 PSMA8 PSORS1C1 PTTG1 PXT1 QRICH2 RAB41 RAD21L1 RAD51 RAD51AP2 RAD9B RBM44 RBM46 RBMXL2 RBMY1A1 RBMY1B RBMY1E RBMY1F RBMY1J REC114 REDIC1 REXO5 RFESD RFPL4B RGS22 RGSL1 RHOXF1 RHOXF2B RIBC1 RIBC2 RNASE11 RNASE13 RNF113B RNF133 RNF148 RNF17 RNF32 ROPN1 ROPN1B ROPN1L RPA4 RPGRIP1 RPL10L RPL39L RSPH10B2 RSPH6A RTL9 RTP2 SACK1F SAG SAGE1 SAMD15 SAXO1 SAXO4 SAXO5 SCAND3 SDK2 SEPTIN12 SEPTIN14 SGO1 SGO2 SH2D7 SHCBP1L SHOC1 SIGLECL1 SIRPD SLC1A6 SLC22A14 SLC22A16 SLC25A2 SLC26A8 SLC30A3 SLC36A3 SLC52A3 SLC6A16 SLC6A2 SLC9B1 SLC9C1 SLC9C2 SLCO6A1 SLFNL1 SMC1B SMCP SMIM21 SOFU1 SOHLH1 SOHLH2 SOX30 SPA17 SPACA1 SPACA3 SPACA4 SPACA5 SPACA9 SPACDR SPAG11A SPAG6 SPAM1 SPANXA2 SPANXC SPANXN3 SPANXN5 SPATA12 SPATA16 SPATA17 SPATA19 SPATA22 SPATA24 SPATA3 SPATA31A6 SPATA31E1 SPATA31F1 SPATA31G1 SPATA31H1 SPATA32 SPATA33 SPATA4 SPATA45 SPATA46 SPATA9 SPATC1 SPATS1 SPDYA SPDYE4 SPEM2 SPINK2 SPMAP2 SPMIP10 SPMIP4 SPMIP5 SPMIP7 SPMIP9 SPPL2C SPZ1 SRSF12 SSX1 SSX2 SSX2IP SSX3 SSX5 SSX7 STAG3 STARD6 STK31 STKLD1 STPG3 STPG4 SUN3 SYCE1 SYCE1L SYCE2 SYCE3 SYCP1 SYCP2 SYCP3 SYNGR4 TACC3 TAF7L TBATA TBC1D26 TBL2 TCL1B TCP10L TCP11 TDRD1 TDRD10 TDRD12 TDRD5 TDRD6 TEKT3 TEKT4 TEKT5 TENT5D TERB2 TESMIN TEX101 TEX11 TEX12 TEX13B TEX14 TEX15 TEX19 TEX26 TEX29 TEX30 TEX35 TEX36 TEX38 TEX44 TEX47 TEX55 TFDP3 TGIF2LX TGIF2LY TGM7 TIMD4 TKTL1 TKTL2 TLCD3B TMCO2 TMCO5A TMEM202 TMEM217 TMEM232 TMEM270 TMEM31 TMEM89 TMEM95 TMPRSS12 TMPRSS7 TNP1 TOMM20L TOP2A TP53TG3B TPD52L3 TPPP2 TPRX1 TPTE2 TPX2 TRIM17 TRIM36 TRIM42 TRIM43 TRIM49 TRIM60 TRIM71 TRIML1 TRIML2 TRIP13 TROAP TSACC TSBP1 TSGA10 TSKS TSPAN16 TSPY1 TSPY2 TSPY3 TSPY4 TSPYL6 TSSK1B TSSK6 TTC16 TTC21A TTC23L TTC29 TTK TTLL10 TTLL13 TTLL2 TTLL6 TTLL9 TUBA3C TUBA3D TUBA3E TULP2 TXNDC2 UBE2S UBE2U UBL4B UBQLN3 UBQLNL USP26 USP29 USP50 UTF1 VCX VCX2 VCX3A VCX3B VRTN WBP2NL WDR62 WDR64 WDR87 WDR88 WDR93 WFDC11 WFDC3 WFDC6 XAGE3 XAGE5 XKR3 XKR9 YBX2 YPEL1 ZAR1L ZBTB32 ZC2HC1B ZC2HC1C ZC3H11D ZCWPW1 ZDHHC19 ZFAND4 ZFP42 ZIC5 ZIM3 ZMYND10 ZMYND12 ZMYND15 ZNF165 ZNF479 ZNF541 ZNF560 ZNF679 ZNF683 ZNF705A ZNF705D ZNF716 ZNRF4 ZPBP ZPBP2 ZSCAN5B ZSWIM2
Column: 13045_2019_793_MOESM6_ESM.xlsx-1019_CTA-Unnamed_1
Caption: CTA expression heat map with a total of 1019 CTAs (Fig. 1a, Additional file **6**)  Additional file 6. Detailed data of CTA screen

Genes (987): AANAT ABCC12 ABHD1 ACP4 ACR ACRBP ACRV1 ACSBG2 ACSM4 ACTL7A ACTL7B ACTL8 ACTL9 ACTRT2 ADAD1 ADAD2 ADAM18 ADAM2 ADAM20 ADAM29 ADAM30 ADAM32 ADAM7 ADAMTS20 ADCY10 ADGB ADIG AGBL5 AHRR AIPL1 AK8 AKAP14 AKAP3 AKAP4 AKR1E2 ALLC ANKRD45 ANKRD55 ANKRD7 AQP5 ARGFX ARHGAP28 ARL13A ARMC12 ARMC3 ARRDC5 ASB17 ASB9 ASF1B ASZ1 ATP1A4 ATP8B3 AUNIP AURKA AURKC AXDND1 BANF2 BARHL2 BCL2L14 BEAN1 BEND2 BEND4 BHLHE23 BOLL BPIFA2 BPY2 BRDT BRIP1 BRME1 BSX BTBD18 BTG4 BUB1 BUB1B C10orf120 C10orf53 C10orf62 C10orf67 C11orf42 C11orf65 C12orf42 C12orf60 C16orf86 C16orf90 C16orf96 C1orf141 C1orf146 C1orf56 C1orf94 C20orf141 C20orf173 C22orf23 C22orf42 C2orf78 C3orf22 C4orf17 C4orf51 C5orf47 C5orf52 C5orf58 C6orf52 C7orf33 C9orf153 C9orf43 C9orf57 CABLES2 CABS1 CABYR CAGE1 CAPN11 CAPZA3 CATSPER1 CATSPER3 CATSPERE CATSPERG CATSPERT CBLL2 CBLN1 CBX2 CBY2 CCDC110 CCDC116 CCDC136 CCDC15 CCDC150 CCDC157 CCDC158 CCDC166 CCDC169 CCDC185 CCDC27 CCDC34 CCDC38 CCDC42 CCDC54 CCDC62 CCDC63 CCDC70 CCDC83 CCDC89 CCER1 CCIN CCNA1 CCNB2 CCT6B CCT8L2 CD200R1L CDC25A CDC25C CDC45 CDCA2 CDCA5 CDCA8 CDKL4 CDKN3 CDY2B CENPH CENPU CETN1 CFAP100 CFAP107 CFAP141 CFAP210 CFAP299 CFAP300 CFAP43 CFAP53 CFAP57 CFAP58 CFAP92 CFAP96 CGB2 CHCT1 CHODL CIB3 CIB4 CIMAP1A CIMAP1C CIMAP1D CIMIP2A CIMIP2C CIMIP6 CKS2 CLDND2 CLEC12B CLEC4C CLPB CLSPN CMTM1 CMTM2 CNBD1 CNBD2 CNGA2 CNTD1 COX6B2 COX7B2 COX8C CPA5 CPXCR1 CRACD CRISP1 CRISP2 CRYBA4 CRYGC CSAG1 CSH2 CSN2 CSN3 CSNK1A1L CST9L CSTL1 CT47A1 CT47A10 CT47A2 CT47A6 CT47A9 CT47B1 CT55 CT83 CTAG1B CTCFL CXorf58 CXorf66 DAW1 DAZL DBF4 DCAF12L1 DCAF4L1 DCAF4L2 DCAF8L1 DCST1 DDIAS DDX20 DDX25 DDX4 DDX43 DDX53 DEFB119 DEFB123 DEFB125 DEFB126 DEPDC1 DEUP1 DIAPH3 DKKL1 DLGAP5 DMBX1 DMC1 DMP1 DMRT1 DMRTB1 DMRTC2 DNAAF1 DNAAF6 DNAAF8 DNAH8 DNAI7 DNAJB8 DNAJC5B DNAJC5G DNALI1 DPEP3 DPPA2 DPPA3 DPPA4 DPPA5 DRC10 DRC2 DRC5 DRC7 DRICH1 DTL DUSP21 DYDC1 DYNLRB2 DYNLT2 DYRK3 EDDM3A EFCAB3 EFCAB5 EFCAB6 EGR4 EID3 ELOA2 ELSPBP1 EME1 ENTHD1 EPHA6 EPHA8 EPPIN EQTN ERICH6 ESX1 ETV2 EXD1 EZHIP FABP12 FAM133A FAM170A FAM170B FAM181A FAM186A FAM186B FAM187B FAM194C FAM217A FAM221B FAM228A FAM229B FAM47C FAM81B FAM9A FAM9B FAM9C FANCD2OS FANK1 FATE1 FBXL13 FBXO15 FBXO24 FBXO39 FBXO43 FBXO47 FBXW10 FEZF1 FHAD1 FIMP1 FKBP6 FLACC1 FMR1NB FNDC11 FNDC8 FOXB1 FOXN4 FOXR1 FOXR2 FRMPD1 FSCB FSCN3 FSHR FSIP1 FTHL17 FTMT GAB4 GABRR1 GAGE1 GAGE12D GAGE12J GAGE2A GALNTL5 GAPDHS GARIN1A GARIN1B GARIN2 GARIN4 GARIN5A GARIN5B GBX1 GDF9 GDPD4 GGN GINS1 GIP GJA8 GK2 GKAP1 GLIPR1L1 GLIPR1L2 GNAT1 GNAT3 GOLGA6A GOLGA6B GOLGA6C GOLGA6D GOLGA8G GPR55 GPX5 GPX6 GRID2 GRK4 GSG1 GTSF1 GTSF1L GUCA1A GUCY2F H1-6 H1-7 H1-8 H2AP H2BW1 H3-4 HBZ HDGFL1 HEATR4 HEMGN HENMT1 HERC5 HES3 HHIPL2 HIPK4 HJURP HMGB4 HMMR HORMAD1 HORMAD2 HROB HSD17B3 HSF2BP HSF5 HSFY2 HSPA4L HTR7 IGF2BP1 IGF2BP3 IHO1 IL13 IL13RA2 IL21 IL31 IL5 INCA1 INSL3 INSL6 IQCF1 IQCF3 IQCJ IQUB IRGC ITPRIPL1 IZUMO1 IZUMO2 IZUMO4 KASH5 KCNU1 KCNV2 KCTD19 KDM4D KIAA1210 KIF15 KIF18A KIF24 KIF2C KIF4B KLF17 KLHL10 KLHL35 KNL1 KPNA2 KRT25 KRT26 KRT28 KRT33A KRT33B KRT72 L1TD1 LALBA LCA5L LDHAL6A LDHAL6B LDHC LELP1 LEMD1 LGALS13 LHX8 LIAT1 LIN28A LIN28B LIPJ LOXHD1 LRGUK LRRC18 LRRC27 LRRC52 LRRC71 LRRC73 LRRC74A LRRIQ1 LRRIQ3 LRRIQ4 LRTM3 LRWD1 LUZP4 LY6K LYLDT1 LYZL1 LYZL2 LYZL4 M1AP MAEL MAGEA1 MAGEA10 MAGEA11 MAGEA12 MAGEA2B MAGEA3 MAGEA4 MAGEA6 MAGEA8 MAGEA9B MAGEB1 MAGEB10 MAGEB16 MAGEB18 MAGEB2 MAGEB3 MAGEB6 MAGEC1 MAGEC2 MAJIN MAK MARCHF11 MBD3L1 MBD3L5 MCMDC2 MEIG1 MEIOB MEIOC MEX3B MFSD6L MLF1 MMP20 MND1 MNS1 MORC1 MORN3 MOS MOV10L1 MROH2B MROH8 MS4A14 MS4A6E MSH4 MTFR2 MTNR1B MYBL2 MYCBPAP MYO1H MYO3A NAA11 NANOS2 NBPF4 NBPF6 NCAPH NEK10 NEK2 NEUROG2 NKAPL NKX2-8 NLRP11 NLRP4 NLRP5 NLRP7 NLRP8 NMBR NME8 NOBOX NOX5 NOXRED1 NPAP1 NR6A1 NT5C1B NUF2 NUP210L NUTM1 OAZ3 OBP2B ODAD2 ODF2 ODF4 OIP5 OLAH OOEP OOSP2 OPN5 OPRM1 OR11A1 OR13C3 OR1C1 OR2C3 OR2H1 OR3A2 OR4M1 OR4N2 OR4N4 OR56A3 OR6F1 OR7E24 OR8A1 OR8B2 ORC6 OTOA OTP OXCT2 PABPC3 PAGE1 PAGE2 PAGE2B PAGE5 PANX3 PAOX PAPOLB PASD1 PATE2 PATE3 PBK PCDHA9 PCP2 PCSK4 PDCL2 PDHA2 PDZD9 PENK PFN3 PFN4 PGK2 PHF7 PHOSPHO1 PIAS2 PIH1D2 PIWIL1 PIWIL2 PIWIL3 PJVK PKD2L2 PKDREJ PKMYT1 PLAAT1 PLAC1 PLAC8L1 PLCZ1 PLK1 PLK4 PLSCR2 PNLDC1 PNMA5 POM121L2 POTEC POTED POTEH POTEM POU4F1 POU4F2 POU5F2 PPEF1 PPM1J PPP1R36 PPP1R42 PPP3R2 PRAME PRAMEF1 PRAMEF12 PRAMEF14 PRAMEF2 PRAMEF6 PRDM13 PRDM14 PRDM7 PRDM9 PRKACG PRM2 PRND PROCA1 PRPS1L1 PRR19 PRR22 PRR23B PRR23C PRR27 PRR30 PRSS21 PRSS37 PRSS38 PRSS54 PRSS55 PRSS58 PSMA8 PSORS1C1 PTTG1 PXT1 QRICH2 RAB41 RAD21L1 RAD51 RAD51AP2 RAD9B RBM44 RBM46 RBMXL2 RBMY1A1 RBMY1B RBMY1E RBMY1F RBMY1J REC114 REDIC1 RFESD RFPL4B RGS22 RGSL1 RHOXF1 RHOXF2B RIBC1 RIBC2 RNASE11 RNASE13 RNF113B RNF133 RNF148 RNF17 RNF32 ROPN1 ROPN1B ROPN1L RPA4 RPGRIP1 RPL10L RPL39L RSPH10B2 RSPH6A RTL9 RTP2 SACK1F SAG SAGE1 SAMD15 SAXO1 SAXO4 SAXO5 SCAND3 SDK2 SEPTIN14 SEPTIN4 SGO1 SGO2 SH2D7 SHCBP1L SHOC1 SIGLECL1 SIRPD SLC1A6 SLC22A14 SLC22A16 SLC25A2 SLC26A8 SLC30A3 SLC36A3 SLC52A3 SLC6A16 SLC6A2 SLC9B1 SLC9C1 SLC9C2 SLCO6A1 SLFNL1 SMC1B SMCP SMIM21 SOFU1 SOHLH1 SOHLH2 SOX30 SPA17 SPACA1 SPACA3 SPACA4 SPACA5 SPACA9 SPACDR SPAG11A SPAG6 SPAM1 SPANXA2 SPANXC SPANXN3 SPANXN5 SPATA12 SPATA16 SPATA17 SPATA19 SPATA22 SPATA24 SPATA3 SPATA31A6 SPATA31E1 SPATA31F1 SPATA31G1 SPATA31H1 SPATA32 SPATA33 SPATA4 SPATA45 SPATA46 SPATA9 SPATC1 SPATS1 SPDYA SPDYE4 SPEM2 SPINK2 SPMAP2 SPMIP10 SPMIP4 SPMIP5 SPMIP7 SPMIP9 SPPL2C SPZ1 SRSF12 SSX1 SSX2 SSX2IP SSX3 SSX5 SSX7 STAG3 STARD6 STK31 STKLD1 STPG3 STPG4 SUN3 SYCE1 SYCE1L SYCE2 SYCE3 SYCP1 SYCP2 SYCP3 SYNGR4 TACC3 TAF7L TBATA TBC1D26 TBL2 TCL1B TCP10L TCP11 TDRD1 TDRD10 TDRD12 TDRD5 TDRD6 TEKT3 TEKT4 TEKT5 TENT5D TERB2 TESMIN TEX101 TEX11 TEX12 TEX13B TEX14 TEX15 TEX19 TEX26 TEX29 TEX30 TEX35 TEX36 TEX38 TEX44 TEX47 TEX55 TFDP3 TGIF2LX TGIF2LY TGM7 TIMD4 TKTL1 TKTL2 TLCD3B TMCO2 TMCO5A TMEM202 TMEM217 TMEM232 TMEM270 TMEM31 TMEM89 TMEM95 TMPRSS12 TMPRSS7 TNP1 TOMM20L TOP2A TP53TG3B TPD52L3 TPPP2 TPRX1 TPTE2 TPX2 TRIM17 TRIM36 TRIM42 TRIM43 TRIM49 TRIM60 TRIM71 TRIML1 TRIML2 TRIP13 TROAP TSACC TSBP1 TSGA10 TSKS TSPAN16 TSPY1 TSPY2 TSPY3 TSPY4 TSPYL6 TSSK1B TSSK6 TTC16 TTC21A TTC23L TTC29 TTK TTLL10 TTLL13 TTLL2 TTLL6 TTLL9 TUBA3C TUBA3D TUBA3E TULP2 TXNDC2 UBE2S UBE2U UBL4B UBQLN3 UBQLNL USP26 USP29 USP50 UTF1 VCX VCX2 VCX3A VCX3B VRTN WBP2NL WDR62 WDR64 WDR87 WDR88 WDR93 WFDC11 WFDC3 WFDC6 XAGE3 XAGE5 XKR3 XKR9 YBX2 YPEL1 ZAR1L ZBTB32 ZC2HC1B ZC2HC1C ZC3H11D ZCWPW1 ZDHHC19 ZFAND4 ZFP42 ZIC5 ZIM3 ZMYND10 ZMYND12 ZMYND15 ZNF165 ZNF479 ZNF541 ZNF560 ZNF679 ZNF683 ZNF705A ZNF705D ZNF716 ZNRF4 ZPBP ZPBP2 ZSCAN5B ZSWIM2
Column: 13045_2019_793_MOESM6_ESM.xlsx-1019_CTA-Unnamed_2
Caption: CTA expression heat map with a total of 1019 CTAs (Fig. 1a, Additional file **6**)  Additional file 6. Detailed data of CTA screen

Genes (75): ADAM2 ASZ1 C10orf53 CAPZA3 CCDC166 COX7B2 CT55 DCAF12L1 DCAF4L2 DCAF8L1 DDX25 DDX53 DEFB126 DPPA2 FAM228A FAM9B FTHL17 GAB4 GAGE1 GAGE12D GAGE12J GAGE2A GBX1 GIP H2BW1 INSL6 KRT33B LHX8 LIN28A MAEL MAGEA1 MAGEA10 MAGEA11 MAGEA4 MAGEA8 MAGEA9B MAGEB1 MAGEB16 MAGEB2 MARCHF11 NAA11 NBPF6 NLRP4 NLRP5 NLRP8 OBP2B OR56A3 OR8A1 PAGE1 PAGE2 PAGE2B PAGE5 PASD1 PIWIL2 PIWIL3 PLCZ1 PNMA5 PRDM9 SAGE1 SEPTIN14 SPANXC SSX1 SSX2 SSX5 SYCE1 TEX101 TEX35 TGIF2LX TUBA3C UBE2U VCX3A XKR3 ZNF479 ZNF679 ZNF716
Column: 13045_2019_793_MOESM6_ESM.xlsx-77_CTA-77_CT_genes_normalized_expression_3
Caption: CTA expression heat map with a total of 1019 CTAs (Fig. 1a, Additional file **6**)  Additional file 6. Detailed data of CTA screen

Genes (74): ADAM2 ASZ1 C10orf53 CAPZA3 CCDC166 COX7B2 CT55 DCAF12L1 DCAF4L2 DCAF8L1 DDX25 DDX53 DEFB126 DPPA2 FAM228A FAM9B FTHL17 GAB4 GAGE1 GAGE12D GAGE12J GAGE2A GBX1 GIP H2BW1 INSL6 KRT33B LHX8 LIN28A MAEL MAGEA1 MAGEA10 MAGEA11 MAGEA4 MAGEA8 MAGEA9B MAGEB1 MAGEB16 MAGEB2 MARCHF11 NAA11 NBPF6 NLRP4 NLRP5 NLRP8 OBP2B OR56A3 OR8A1 PAGE1 PAGE2 PAGE2B PAGE5 PASD1 PIWIL2 PIWIL3 PLCZ1 PNMA5 PRDM9 SAGE1 SEPTIN14 SPANXC SSX1 SSX2 SSX5 SYCE1 TEX101 TGIF2LX TUBA3C UBE2U VCX3A XKR3 ZNF479 ZNF679 ZNF716
Column: 13045_2019_793_MOESM6_ESM.xlsx-49_CTA-Description
Caption: CTA expression heat map with a total of 1019 CTAs (Fig. 1a, Additional file **6**)  Additional file 6. Detailed data of CTA screen

Paper: PMC6805483
